Gene lists read by software from the paper's tables and supplementary files (Rummagene). Names were converted to human gene symbols, whatever the organism studied; row order is not kept.

Genes (54): ABCA7 ACIN1 ARGLU1 ARHGEF35 BCLAF3 C20orf96 C6orf47 CABIN1 CDX2 CENPT DUOXA1 EPSTI1 FTSJ3 GOLM2 GUF1 HERC6 HSP90AA1 IFI44 IFIT2 IGFBP5 IQUB IRF2BPL KDM4A LACC1 LUC7L MACF1 MMP14 MXD1 NAA16 NBEAL1 OAS3 OS9 PARN PARP12 PDAP1 PLEKHN1 PRDM1 R3HDM4 RASSF4 RHOBTB1 RSAD2 SLC4A7 SMG6 SRRM1 SRSF4 STAT1 STX2 TLN2 TRIO TULP3 VASP XAF1 ZBED1 ZC3H15
Column: medi-99-e22092-s002.docx-0-Gene
Caption: Supplemental Digital Content

Genes (113): ABCA7 ACIN1 ARGLU1 ARHGEF35 ARL13B ATXN7 BATF2 BCLAF3 BIRC3 C1orf167 C20orf96 C6orf47 CABIN1 CACNA2D4 CBLB CCDC88A CDX2 CENPT CFAP210 COXFA4L3 CXCL11 DDX60L DLGAP4 DUOXA1 ENC1 EPSTI1 ETV7 FBXO38 FOSL2 FTSJ3 GOLIM4 GOLM2 GUF1 HERC6 HFE HLA-A HLA-B HLA-C HSP90AA1 IER5L IFI44 IFI44L IFIH1 IFIT1 IFIT2 IGFBP5 IQUB IRF2BPL ISG15 JUN KDM4A KLHDC7B LACC1 LAMP3 LUC7L MACF1 MAGI3 MAP9 MDFI MIA2 MMP14 MX1 MX2 MXD1 MYNN NAA16 NAB1 NBEAL1 OAS1 OAS3 OS9 OXSR1 PARN PARP12 PDAP1 PDZD8 PLCB4 PLEKHN1 PRDM1 PRELID2 PSMB9 PTPRE R3HDM4 RASAL2 RASSF4 RHBDF2 RHOBTB1 RIGI RSAD2 RTP4 SAMD9 SAMD9L SFSWAP SLC4A7 SLC5A3 SMG6 SRRM1 SRSF4 STAT1 STX2 SYDE2 TAP1 TBX2 TES TLCD2 TLN2 TRIO TULP3 USP18 VASP XAF1 ZBED1 ZC3H15
Column: medi-99-e22092-s001.docx-0-Gene
Caption: Supplemental Digital Content

Paper: PMC7489722
